Paper: PMC7414019
Source: Rummagene, which extracts columns of genes from supplementary tables. Genes are given as human symbols even where the study used another organism, and not in the table's order.

Column: 41598_2020_Article_69418.nxml--Inflammatory
Caption: 2. Similarly to myosin, the top 20 actin-related genes also exhibited significant down-regulation (Table **3**)  Actin-related genesACTC1XIRP1ACTA1ACTN2XIRP2AFAP1L1ACTBL2ABLIM3ACTN1FSCN2ACTG2DSTNMACF1COTL1CTTNARPC1BACTN4ABLIM1ACTR3CAPG
Genes (30): APOE TNFSF4 IL1B ITGA2 EDNRB AIM2 PTGER4 CD44 P2RX7 TNFSF18 ADRA2A IL17B IL6 CLU FANCD2 SELP FABP4 ICAM1 IL1A CCL2 SUCNR1 EDNRA C3AR1 HMGB2 MGLL SYK SERPINE1 PTGS2 OLR1 EPHB6

Column: 41598_2020_Article_69418.nxml--Gene_List
Genes (20): ACTA1 ABLIM3 MACF1 ACTC1 ARPC1B ABLIM1 CAPG AFAP1L1 FSCN2 CTTN COTL1 ACTBL2 DSTN XIRP2 ACTG2 XIRP1 ACTN1 ACTN2 ACTN4 ACTR3
